Paper: PMC7419304 (part 2 of 2)
Gene lists read by software from the paper's tables and supplementary files (Rummagene). Names were converted to human gene symbols, whatever the organism studied; row order is not kept.

Column: 41386_2020_675_MOESM2_ESM.xlsx-Table_S7-Unnamed_6
Caption: APC Form
Genes (153): NPM2, STC2, FAM170B, TONSL, KLHL8, PCCA, CTTN, AKR7L, CEP85L, ZNF19, TMEM184A, HMGN1, COG1, VNN2, SH2B1, CHCHD6, COL11A1, NBR1, CC2D2A, GET4, DOCK9, MCF2L, RPN2, FGF20, KTN1, HTRA4, PAX8, RGS12, SNED1, NOTCH4, RPTOR, YBX2, COLGALT2, GPR27, LIMCH1, AHNAK, HESX1, GNG12, PRDM16, SLC38A4, ATP2B2, SF3B5, DCLK2, BBS7, BHLHE40, EZH2, RNF213, MYO3B, ADGRA1, LYNX1, SLC35G2, RAD54B, GFRA4, DAB1, MUC4, GAMT, NME4, ICMT, AHRR, TBX1, CCDC88C, PDE10A, DNAI4, ATP11A, LRRC4B, ZDHHC24, RIN3, RBBP8NL, TMEM232, MIER1, CRISPLD2, GPSM3, CHID1, EP400, MAGOH, GALNT9, PTPRN2, TBCD, MARCKS, PLEKHA2, SLC9A3, PTH1R, PFKP, FGF22, PDE9A, PLD3, NTS, LRRC34, ANGPTL2, PTCH1, WNT7B, GALNT15, SPDYC, EIF4E3, LPAR1, DLGAP1, RCOR2, PDE6B, COPS9, ASPSCR1, EFEMP1, EEF1A2, RASD2, SHE, TMEM190, NCAM2, PPP1R13L, RGS2, C19orf47, DLC1, UQCRC1, NAPRT, PCBP3, VPS28, MORN4, HOXB6, SPICE1, SPEG, TP73, LASP1, MCF2L2, CNTN1, CFAP69, MGAT4C, NFIX, TDRD10, DECR2, AKR7A3, EIF3L, SLC5A1, ADAMTS12, DDR1, SMTNL2, YPEL5, TXNL4A, UBE2J2, CFAP36, PAOX, DIP2C, ZNF469, GP6, DUSP14, PALM, ZNF251, DLGAP2, RALGPS1, HNRNPF, FBXO27, HID1, PTPRE, SLC15A4, USP44, GREB1

Column: 41386_2020_675_MOESM2_ESM.xlsx-Table_S9-Table_S9_Genes_in_co-methylated_modules
Caption: APC Form
Genes (543): L3MBTL4, KBTBD3, IBSP, SLC67A1, ARL6, ZYG11B, SYBU, GCG, DNAJA2, SLC17A1, ALK, CCR6, DNAH11, UPK3B, KIFC1, TRAPPC4, R3HCC1, WDR1, SDC4, THAP4, KIF4B, SLC37A2, ZNF221, CST11, FKBP8, RAB2A, DEFB110, FCRL1, DACH1, HMGA2, TTYH2, PPP1R9A, SMNDC1, DBI, KRTAP27-1, ADAM7, KHDC1, OR5H15, PRDM10, USP6NL, ABCC12, CDKN2C, FCRL5, STRAP, CHST10, OLFML1, SPMIP5, NOSIP, COL18A1, GID4, ZNF189, SEMG2, UBA5, EPHB6, SLC16A4, CEP68, TF, PGAP6, SYT16, IL2RA, PRSS38, CES5A, PRB3, GJB7, KLF1, SEC14L5, SNRPD3, ENPP1, NLRC4, CCKAR, MYH4, DEFB116, MUC16, RASA4, OR10G7, LIX1, LHFPL3, SHTN1, BCCIP, SCD5, CLIP2, TBC1D1, KCNQ4, ASPSCR1, OR51S1, ZFHX4, DPT, BTBD2, WHAMM, LHFPL2, CAPN12, SPRED2, SCN5A, ASB10, NPAT, RPL18A, TRIM34, ZDHHC23, CCNK, ZNF99, NFASC, SNRNP70, C11orf91, IFT43, SHROOM3, NOC2L, RPL26, LRFN5, MMP24, ODF2L, ADAMTSL3, ZFPM1, KDM4B, COL15A1, OR2H1, KLHL38, ADCY8, TSHB, SS18L1, HDLBP, OGDHL, OIT3, RHOBTB2, TAS2R9, CIMAP2, RASGRP1, DNAH9, NEBL, AKNAD1, TGFBR2, OR9A2, GNAZ, ABCB8, GDAP1L1, ZNF695, SOCS5, FGD6, TULP2, ADAP2, ALOX12B, PLD4, AGAP2, TMTC1, CEP128, TTC36, KLRB1, CCM2, COL5A2, UBE2F, ADAM30, SLC49A3, CSRNP3, GAD2, GPR87, ZDHHC7, LSMEM1, HAPLN1, TELO2, TMEM139, SLC7A9, BOD1, NPHP3, GALNT2, PKD1, DBR1, MLANA, GABRR2, HMGXB3, TOMM20, TTLL5, GBP5, R3HDM2, CNTNAP4, NOAZFP, WSCD2, OR10C1, SPP2, MAGI2, RPS16, RYBP, SPDYC, KRTAP26-1, C1orf141, EHMT2, NWD2, GP9, OR4D5, DNAI4, TMEM150A, KLHL22, GNLY, UNC13C, TC2N, IDO1, KLHL10, PTH, CHRNA5, MYL3, ANXA13, PGBD4, NAGLU, LEFTY1, HIPK1, MLLT1, TTLL6, MARCO, FXYD3, PSMC3, TAS2R1, CARD8, OR6M1, TAS2R8, OR5H6, THBS2, PLET1, ISM2, TRIM71, OR4F6, NCR1, TYW1, OPN5, HSD11B1, KLF7, EVL, BRI3BP, AKT3, APOF, PLA2G4D, PPIP5K1, DAP, TMEM252, NMNAT3, TRHDE, FMNL3, DPEP3, ELAPOR2, SLC1A7, TMX3, PRR27, ZFPM2, RPL39L, OR13G1, OR2F1, CRCP, HOXB2, COX6A2, SLTM, MYEOV, MTMR12, OR13D1, FAT1, TBC1D12, SIGLEC11, USP20, KIF5A, CSTL1, MSANTD1, ABCC9, TRPM3, SEMA3C, NME1-NME2, SELENOP, COQ8A, MTBP, F10, MOV10, SYNM, RASGRP3, LCA5L, ZNF507, RHOBTB1, KCNS3, PRPH2, DARS1, SLC2A13, MYRF, KIF13B, SLC10A6, MMP10, CLDND1, KRTAP19-5, RGS9, PPIG, ADAMTS20, TLR3, ABCB5, GNB4, CSTPP1, DDX24, CRYGC, RDH12, ST8SIA5, MCM8, NIN, FAM193B, MAS1L, KLHDC4, SLC17A2, RDH8, STX8, SYT15, CTCF, SHPK, IL36A, B3GALT5, TEX29, C8B, USH1C, METTL13, SIPA1L2, PXDN, FBXL13, SNTN, ATP5PB, GPC5, ANKH, OR2G2, TEX30, WSB2, TK2, OCM, NAA50, FOXR1, CPA2, PJVK, OR4K13, SPINT4, GADL1, AMOTL1, TIGD7, ACSS1, CYP3A43, NR1I3, SLC6A12, AHSP, ZNF267, KRTAP10-7, FAM3B, PHKB, ARMC3, TRIM40, PLCB4, CLDN10, DCAF15, TXNRD3, GRK5, CNTN6, SMIM21, TNFSF9, SPATA25, RMND5B, OR52E8, TRAF3, MIX23, STAC3, RAB40B, ZCCHC14, TMEM74, SYPL2, OR2L3, ARID5A, OR52N2, TGM1, NHERF2, HIGD1B, HUS1B, MT4, RNF44, MMP13, PLSCR5, ARL2BP, UCHL5, HPX, TAS2R7, USP50, PECAM1, OR51M1, TXNDC16, AGXT2, PSMD6, RCOR2, CFAP299, C8G, INPP1, EPG5, DIAPH3, PRAMEF12, FBXO41, SHMT1, GASK1A, PCBP3, DNAH6, SS18L2, CCDC73, PHF3, PON2, NAP1L4, PLA2G2E, TIGD6, ATP6V1E2, ADH4, NOXRED1, ZNF117, PUS10, IL20, OOSP2, QRFPR, ARIH2, NMRAL1, HLA-DOA, CLCNKA, ERI3, FAM194C, OR7A17, FAP, GPR37, ARHGAP32, PTGFRN, ERMN, GNPTG, FAM222A, RFLNB, PSD3, RRH, SMN2, RNF7, OR2D2, TMEM184A, COMMD9, ASB15, GABRG3, NAT2, CDC42BPA, DOK6, MYO1D, LAMA1, PIGZ, NLRP9, AKR7A3, KCMF1, EYA3, OR10A6, OR10Z1, RBP2, SIAH1, KRTAP24-1, PTAFR, LARP4B, SLC15A1, MBTPS1, AGAP5, DNASE1L3, WASHC2A, HAUS3, SLC1A2, KLF12, PAK2, ABHD17A, DUSP7, UPF1, TBX19, EVA1A, SCGB3A2, RBM15B, BCKDHB, ANO8, GKN2, SENP2, MRGBP, PLA2G2F, PROX2, CZIB, BRSK2, MPHOSPH6, HTRA1, KRTAP4-11, VPS35, IGF2BP2, RGS7, ZNF581, OR10G3, ITFG1, KCTD20, AACS, CCDC167, SHF, ISX, CDH11, MAP3K19, OR8H3, NR2E1, KRTAP20-1, VPS9D1, LAMA2, HKDC1, TTLL4, UTP6, MDM4, TNFRSF1B, NKTR, DEFB118, COX8C, XKR7, CLDN22, VIT, ARNT, SERPINB3, PHACTR1, ZBTB46, DAOA, TTC24, PLAC8L1, OR5B21, ZNF804B, PDE1A, LACRT, DCLK1, ZNF596, TMEM270, PCLAF, NUDT5, RAB27B, IL5, S100A10, SMYD4, OLFM4, EXOC7, TCEA2, OC90, PSG9, HECA, ARHGAP22, MEP1B, IGDCC3, DUXA, OR52J3, LOX, MPZ, ZNF410, DCD, TRDN, OR7C1, SEMA3A

Column: 41386_2020_675_MOESM2_ESM.xlsx-Table_S9-Unnamed_1
Caption: APC Form
Genes (851): PHB2, APOM, TMEM176A, KLK9, TNRC6C, MISP, CTNS, PRMT2, TAC4, CALML6, CALN1, LY86, DDX19B, ZNF423, NUP210L, DCANP1, C10orf90, NFAM1, F2RL3, PLEKHG4, PLEKHG5, SLC15A3, C1orf116, CLRN2, DNAH2, OR1M1, LHFPL7, ZNF558, TFCP2, ATP9A, LGI4, SFTPD, DNAH12, GPR153, B3GLCT, APOC3, RAN, MROH1, SPAM1, TRIM10, VGLL4, RPF1, SYNE2, LCE5A, SYNGR4, IFNL2, PARP2, SPATA31F1, HR, HLA-F, GPR55, EGFR, HIP1R, LRRC43, TNXB, POLDIP2, OR11A1, SFTPA2, CTRB1, TMEM82, PLA2G2A, RHCE, CYP4F2, EGLN2, PRELID3A, CEACAM18, LONP2, SLC13A2, EZH1, PDCD1LG2, MIOX, DDR1, KCNK16, KRTAP5-9, OMP, LMOD3, KIF9, RGS5, SCEL, LALBA, WTIP, EDC4, CCDC175, ACOT11, TMEM42, NSMCE1, OR2Y1, MASP1, MOV10L1, H1-7, GJC1, CARD18, FREM1, HIGD1C, MLLT6, PSG3, CCN5, PIEZO1, OR51F2, TMPRSS7, CRAMP1, ARV1, KRT37, PER1, EPS8L3, FGF1, VPS13D, GNAO1, POU6F1, CUX2, LYZL4, POTEM, GRIA1, TCP11, GRIP2, ACTRT2, PTP4A3, INPP5A, KCNIP3, REDIC1, GSG1, CCDC71, PITPNM3, RHD, EHD3, CCDC88B, KCNK12, PSMB11, ZNF738, NHERF4, HPS4, HHATL, SCAMP4, SPINT3, USF2, PLIN4, HSPG2, VIPR2, TFCP2L1, PCDHA2, MRGPRX4, ASIC2, DOT1L, TBC1D9B, MDFIC, VIL1, SHROOM1, METTL22, TUBB8, SPTBN2, PCP2, SNAP47, MRGPRD, PANX3, G6PC2, KRTAP9-3, PANX2, ABRA, SYNDIG1L, TERB1, OR56A5, LYPD5, FRMD6, SEL1L3, RNF220, DEFB123, LSMEM2, FSCN1, RASD2, APOE, TFF3, SOX13, FRRS1L, CYP2C9, FAM170A, SPIRE2, TPCN2, NACC1, S100A8, SOX15, IFNL1, FAM228A, OR51G2, CSF2, GPC2, PMPCA, KRT76, NPFF, MPL, PSCA, PIP4P2, KRTAP5-5, VWCE, TNFRSF13B, SLC47A2, EFNA5, LYZL6, TMPRSS9, TRIM3, CFAP263, MYBPC3, OR5M10, C6orf58, KCNK18, TMEM196, BRD3, OBSCN, WHR1, APOA2, PRKRIP1, MEAK7, TNNI1, NEURL1B, MSH4, HTR1D, OR51A7, ADAMTS17, UBXN6, AIPL1, STK25, MRGPRX2, ADGRG1, GMPPB, DAO, SSUH2, PLXNA2, MYO10, SH3TC1, PAXIP1, COL6A2, ZNF239, GAST, CDH26, CACNG1, GPR162, SELENOO, KLHL33, HOGA1, LIG1, KIF5C, CKAP4, SCOC, NDRG1, HDGFL1, CRYGB, KIF13A, TRPV3, TPM2, SLC18A1, ITGA9, C4orf50, CLDN16, BBS2, CYP21A2, ZNRF4, PLEKHA6, BRF1, SLC12A8, PLGLB2, CD36, SDC1, CCL15, ETFB, CYP11B1, POU2AF2, KCNH2, CLU, PRR30, SORBS1, TSSK1B, FBXW7, CIZ1, OR6K3, SLC9A5, SUMO3, C10orf62, ZHX3, GNB3, SYT3, KISS1, OR4F5, CHST5, NEURL4, SPACA4, SEC14L1, WDR97, ACSM1, BAHCC1, CCDC144A, TSSK2, SMARCE1, SRRM4, NPM2, RRAS2, TBCE, PARP6, COPS9, PC, SCGB1C1, TPSD1, RASL11B, OR10A4, OR2T6, GPHRA, CACNA2D4, OR2A5, SERPINA6, MMP28, CCL27, CTSH, RADIL, CELA1, WNT3, DRC9, SLC5A9, KRTAP1-5, PEDS1, TAF10, COL16A1, PRDM9, LACTB, NMS, HMGCS2, S100A1, CLDN15, PLXND1, CFAP119, CRTAM, TUFT1, ACSBG1, OR5M1, CXCL5, ASIC3, RUNX1T1, IFFO2, GJC3, OTOL1, MYL5, PRSS48, LOC728743, LMF1, GALNT9, SLF1, PLCL2, GPLD1, NES, GPR32, FANK1, CD180, LRRFIP1, AGTRAP, IP6K3, PLEKHG2, TMEM174, LPAR5, CDC14C, IL3, SH3PXD2A, ALPI, SSTR4, HCRT, DACT2, INSR, CD79B, KRT85, POMGNT2, PLAGL1, CHST4, CDK5, SAC3D1, CENPF, AUTS2, PSKH1, KCNQ2, SPEM1, CD3G, CCL16, LMOD2, WASF3, PEA15, TSPAN1, BIRC7, NOLC1, DEFB124, GPR15LG, ALDH3A1, PAQR6, CYP2C18, FBRS, CCDC92, GPIHBP1, LCE2B, TP53BP1, ABCG5, CROCC, C11orf65, CHST11, ANKRD30A, RSAD1, NISCH, MROH6, IGFALS, DUSP29, CTU1, OR1Q1, DES, CPD, FRG2C, ANKRD23, AGAP3, ACSL1, NKAIN1, KRT74, C9orf152, PKD2L1, LRIT1, CLYBL, ETV2, IQCF2, VAV2, CACNA1C, CER1, ELAVL4, RBP4, PNLIPRP1, CRISP3, KCTD5, PDCD1, NGDN, ADH1C, PDZD7, NOBOX, MYADML2, ADCY6, OR6C4, CAPZA3, PIWIL4, SPATA31E1, OR7D2, ANKFY1, SPZ1, FIBCD1, SLC25A41, PUF60, REG3A, PRRX2, CYP3A7, SACK1C, TERT, FAM25A, XKR4, CELSR1, GOT1L1, FOXI1, TWIST2, DEPDC5, CHRNB3, NBPF4, UNKL, OR2T33, WFDC8, TGM4, COL5A1, TPSG1, TMEM40, DERL3, GBA3, MCPH1, PKD1L1, ZNF718, TMC5, CDCP2, TERB2, USP24, SEPTIN3, KRTAP13-3, RBM4, GFUS, ARRB1, HDC, SPATA21, TEDDM1, AFDN, IFT140, RIPOR3, PRSS55, ENAM, OR1G1, TACC1, OR2A7, S100A7, OR6X1, ERC2, RBM44, TREH, KRT5, BMP1, CALHM2, MOGAT2, RGS6, PROK1, EMC10, C1QTNF9B, COL6A3, RPL32, OR11L1, MCF2L2, EEFSEC, DPPA3, TUBB3, LDAF1, GABBR1, SLC52A3, SLC6A4, ABCC6, DNASE2B, GH1, DMBT1, DNM1, HLA-G, ARHGAP27, LRP5, ARHGAP9, SYNE3, CDCA3, ZNF71, NCCRP1, CTSF, MEPCE, CLRN1, CHMP2A, MAMSTR, ZNF483, STX6, TMEM175, C5AR2, PABPC3, AAMP, MRGPRF, RTP1, TMEM218, SQOR, ZNF282, ELMO3, NAP1L5, CLDN14, NR4A1, SH3PXD2B, UBXN4, FBN3, RECQL4, CRYBB3, CFAP46, GLG1, REG3G, MFSD12, TSEN54, SGCD, LSM4, ZNF324, FCRLA, HK3, S100A7A, TDRD6, STK32C, EBNA1BP2, SLC36A2, MUC4, EFR3B, PRKAG3, LENG8, BSN, RUSF1, SPEM2, ABCA7, SULT1C2, LRTM1, SSRP1, VWA3B, CRTAC1, KIAA0513, MLPH, PLCD4, PROKR1, STAT1, E2F3, C1R, TAF1L, NF1, MUC17, THSD4, GP2, HGS, TNFRSF10D, CDYL2, OR51E1, KNDC1, KRT6B, ABCA4, ATP1A2, SLC4A11, CCDC102A, GMPR, CD68, PLEKHN1, CFAP161, ADAMTSL2, CFAP157, CORO2A, AMPH, SLC38A3, KRT4, CCM2L, SMIM11, OXER1, TMEM242, MFSD2A, C6orf15, CYSRT1, GRM6, KRT82, NUTM2D, CBY2, ADAMTS16, WNT4, CCDC134, TSPAN18, FIGNL2, DTNBP1, GRXCR2, TNP2, C12orf71, MTSS2, ANPEP, CCNJL, FOXN1, PCDHGA2, NOSTRIN, KLHL21, SYT16, CNPY3, RTP2, PSTPIP1, H2AC21, OXSM, IMMT, BPIFB6, AK1, LTN1, VSTM2L, DDB1, MYH7, STPG3, BMPR1B, IL7R, CCND1, UBQLN4, TMEM278, FSHB, PITPNM2, OR3A2, CELF2, CAPN13, TAL1, CCDC85C, SAPCD2, ZNF556, MTRFR, CGB1, MS4A8, CABP5, TFEB, RPS18, PCDHGB4, FCHSD1, C2orf66, BPIFA3, GCNT7, CILP2, CLDN5, HROB, LAMA5, CXCL17, TJP2, PCP4, SAXO2, TMEM18, SDR16C5, ARHGEF15, AQP10, RGS11, ZNF474, ADAMTS14, OR6V1, ADGRB2, OR7D4, MIOS, IFNA8, GRTP1, ATP6V1G2, MCM6, THRSP, PPCS, RNF214, EBF4, OR51G1, ODF1, CCDC89, SLC5A4, HSD17B2, AK3, LYPD4, TMEM89, MIP, SAPCD1, KIF1A, TTC17, SAMD4A, ZNF799, TRIM46, TCF19, CLDN19, SLC39A5, PKP3, PTPRCAP, HRAS, CSHL1, PLEKHG1, OR2H2, C3orf22, SLC39A13, INKA1, IL25, TSKU, ORAI2, ALX1, LCE2D, OVCH1, PLXNB2, FAM219A, HSPB7, ERN2, KCNJ10, KLRC1, CNOT12, ZKSCAN7, OR51D1, CASQ2, LRRC18, APOA5, KIF3B, BNIP5, TNK2, PLEKHA7, DCT, TRIP11, RETNLB, IFIT3, MATN4, CGB7, CALHM1, HSD17B13, MAP3K20, KRTAP1-3, HMOX1, CGREF1, IFI16, NUDC, OR52R1, LRRC8E, MCM10, MFAP2, DAAM2, B4GALNT4, GPR37L1, PTPRM, OVOL1, NAV2, SOBP, HPCA, AP3M1, KRT33B, CELF4, TRIM15, CAPN9, SELENBP1, PROCR, NOL9, PBOV1, PDE9A, NCOA6, SSBP4, TIE1, INTS1, KLHL30, ZFHX3, TMEM100, KAT2A, C6orf136, RIPK4, OR14I1, GSTA1, GCNT4, ANKRD40CL, OR2AT4, POLR3H, SERPINA9, MATN2, CFAP45, SLC5A12, LRFN2, SMG6, KIRREL1, PEX5L, CD86, CLDN4, MYL7, SLC22A7, MDGA2, ZNF595, SPDYE4, ADGRB3, PLPPR1, CHCHD10, ZNF74, TRIM29, DNAJC17, IDO2, APOL5, KNCN, MGST2, GFRA1, MAGOH, PLAAT3, OSBPL9, TCF15, GFAP, MLC1, LGI1, ICOS, MRPS6, EXPH5, POLR2J, OR8B8, AKR1B15, VMAC, OR56B4, MAN2C1, DAGLA, WFDC10B, AP5S1

Column: 41386_2020_675_MOESM2_ESM.xlsx-Table_S9-Unnamed_2
Caption: APC Form
Genes (337): DOP1A, LGALS3BP, CPT2, CLDN17, EDN3, CNEP1R1, NEUROD2, ZNF586, FZD10, GBF1, ELOC, ATR, ABCB11, ZNF17, INCA1, STYXL1, SLC35D3, EMC6, SORD, ERVFRD-1, PECR, ANO2, H2AC14, ATP5PO, C6orf47, GFI1B, SNX24, FPR3, ELN, KRT9, ALDH2, AKR1E2, RCC2, AOC2, NEUROG3, FAM149B1, OVOL2, LUZP2, MT1E, ITK, PDGFRA, SLC37A4, LHX1, DDX49, MED10, LRATD2, ZNF814, FAM24A, AP3B2, SLC38A7, PSRC1, SPMAP1, TBC1D21, AQP11, UBE2QL1, PCDHB10, MAPK15, SLC25A16, CSN3, COL2A1, C1QTNF5, ZNHIT6, SETD6, PI4KA, CRIM1, RBPJL, SEMA6D, SCARF1, TACR3, SUPT5H, RFPL2, IER2, KISS1R, RAB14, ZNF134, SNIP1, USP49, EMP3, WBP4, SOWAHB, ZIK1, FEZ1, HACE1, PDIA6, HTR1B, RGMA, TINAGL1, PRX, SRSF8, RPIA, ZNF597, C1orf115, TCHH, KLF10, LTF, TGFB1I1, CYP4F12, HMCN1, RWDD3, GRIN2C, ST8SIA6, P4HA2, SLC29A3, PAX9, PI15, EIF2B3, MMP17, SELENOV, LNP1, SCN4B, HMCES, ZNF841, HOXD3, HECW1, KDM2A, MYO7A, CD5, FIBIN, CPNE3, CPSF7, SPRR2D, MIS18A, C1QB, STMN2, CBLC, DDA1, PDGFC, P2RY1, DSCC1, P2RY12, ICAM3, HNRNPH1, RNF222, MYL12B, RGS22, CYB561D2, PCDHB6, LRRC59, PAQR9, SFXN2, SHH, NME3, LCE3A, EEPD1, ELMOD3, DNAH5, KLHL2, PSMD5, BOLA1, HERPUD2, SLC1A1, EFNB3, NFRKB, BEST2, BRI3, USP21, LIN7B, PPBP, CCR2, CACNA1B, ZNF599, TBXT, ORC3, UBFD1, BUD23, PHOX2A, PKD2L2, P4HA3, STARD9, ZNF727, RPL9, ATP5F1E, CYP1A1, PIP, OTOP2, GHSR, CHIC2, SYT4, GIPC2, PTPRA, NRN1L, DRD2, ZNF154, HOXD1, CACHD1, ZNF285, IPO7, SAP30L, CFAP69, SLC38A8, ZNF512, TAC1, NIPAL1, CYP27B1, TLK1, FOXRED1, FAM221A, DZIP3, UTP11, ABHD14B, NDUFA11, PIGX, LGALS9C, EIF3H, MINDY3, SH3GL2, MDK, NCS1, HSD17B7, OTOP3, XRN1, CAVIN3, LAX1, ZNF676, ARHGEF12, KIF21A, PCDHA7, DOCK8, FGD5, PROSER3, ISLR2, GRP, SBDS, KXD1, DEFB119, BICDL2, ENKUR, RAG2, CDC50B, SMC6, PCDHB2, GOLGA7, CLCN6, VEZT, ZIM2, MARVELD1, GPAA1, H4C5, LGALS13, ZNF283, IL4I1, SPR, SOX4, ACSS3, TRMT61A, ATG16L2, RNF114, PRKCG, H1-4, EMCN, NANOS1, HES1, AKR7A2, CAT, TNFSF11, FAM43B, RASL10A, PLCH2, PRR23B, NDRG3, ACTL6B, CARTPT, PCDHGB1, MRGPRX3, PDCD7, ARB2A, ATP5MK, FBF1, CNR2, NUB1, ANKRD30B, BTF3L4, BARHL1, SLC7A13, CFAP107, TESMIN, OR6B2, KRTAP5-8, CORO1B, SCUBE2, KDSR, SLC39A7, CFAP65, EPHB1, MKNK2, GTPBP4, TRAPPC5, POLR3E, DDIT4, SPATA7, LRRC71, ARMC5, GPR171, AVP, DUSP6, RAB30, H3C4, ZNF551, CPEB2, PAX1, SPRN, PRSS1, AIRIM, TXN2, NDUFA3, FOXA2, ZNF502, CRISP2, TRIM72, BRWD1, OR10J5, PPP1R15A, NPR1, AKTIP, BAZ2A, EIF2AK2, QTMAN, PCDHB12, SLC28A3, RAMP1, OR4K2, LTBP3, RASA3, NR2C2, RPA2, NTSR2, CHRNB4, RTEL1, SLC35E1, MRPL12, PIP5K1B, IL12B, LTB, MTLN, BCL11A, ZNF112, B4GALT4

Column: 41386_2020_675_MOESM2_ESM.xlsx-Table_S9-Unnamed_3
Caption: APC Form
Genes (1192): ARL5C, MARK2, USP35, FBXO36, PLEKHH3, CLPX, CWC25, THTPA, ATP7B, CLXN, FCHO2, CD1D, LURAP1, UCMA, DLK2, RRP36, HOXA7, RHOT1, PPDPF, NCF4, TMEM232, DCAF11, SLC5A6, SLC7A10, CLEC17A, DYNC2I1, GOLGA2, C16orf86, ZNF365, KMT5B, WDR41, RAB27A, KPNA1, SACK1G, ZNF212, FKBP11, BCL10, SKAP2, ZNF337, PPOX, ATP5IF1, C6orf52, MIER1, IFNLR1, TLR4, CLSTN1, PFKM, SZRD1, MAD2L2, CCDC174, CAP1, ZBTB3, SIGLEC9, TMC4, CD80, GALNT14, TRAPPC6A, CCDC196, IQSEC1, GRPEL1, C6orf62, KMO, PPP1CC, HECTD3, IL7, TBC1D10B, MRAS, HNRNPF, CDC14B, ANKDD1A, TIGD4, TMEM170B, SIAE, POLR2K, SNX7, ETFDH, GALE, CCDC24, PDC, MRO, GP6, ZC3H14, C11orf68, GRN, PPP1R18, TUT4, DIPK1C, SEC31B, NCAPH2, NOC3L, CDH20, IGFBP6, FAM204A, EVA1B, MEF2D, GPR108, ZNF697, NDUFAF4, PRDM4, CFAP61, SDHAF3, DYNLT5, HTR3A, CD69, AMZ1, TMEM145, MADCAM1, H1-0, EPO, PIGC, NOX3, DMRT1, CD300LG, SH3BP5L, MAU2, GOLGA8B, HMGN3, VAPB, DZANK1, TMEM106B, ITPRIPL1, LSM1, PRRT2, ITPKB, FMO5, ZNF853, CENPA, HCN2, ARID1A, CD3D, ORC1, PPME1, TMTC2, TMEM190, HAMP, RIMKLB, TSPAN32, PI4KB, CD84, WDR55, GID8, AKAP10, ANAPC16, CREBBP, RBM8A, HEXA, PPP2R5B, ZSCAN12, ACP5, BMAL2, ACBD4, PUSL1, GNG12, PRPF4, PIGU, BACE1, TUBB1, NKD2, ALG1L2, BCL9, MYOD1, GTSF1L, KCND3, MBD1, TMEM131, S1PR3, GMFB, ADIRF, COPZ1, IFT56, CYCS, TRUB2, ACSM3, TSPAN11, AP4S1, DPYD, PPP1R3D, TRARG1, EN1, SLC9C1, RNF145, STRN, RNF152, ALDH4A1, SMC3, INTS13, LOC728392, ZBTB1, DNASE2, FAHD2A, TRIM43, BCL2L1, DOLPP1, COL11A1, RIPPLY3, NPAS1, LYSMD4, CCDC33, NABP2, FEZF1, ACSF2, SLAMF6, RRS1, EBF2, RHOU, PIH1D2, ST14, HGSNAT, PSMB6, BPNT1, PROP1, SFT2D2, ZMIZ2, SH2D3A, PLEKHB1, FSTL4, FEM1A, MFSD11, TBC1D4, FUZ, ZNF274, FBLN7, SEMA6C, PARD3, BEND7, EPS8L1, EPHX4, RAD51, SLC25A20, FYCO1, CTHRC1, BANF2, SEC11C, STAP1, CARD6, CEND1, CEP63, TTPA, ZNF787, MOB3A, HSD3B2, NFKB1, FBXO38, UFL1, PRSS3, PHRF1, HLA-DPB1, PPP1R15B, PLD2, SAMD10, TIPE2, INPP4B, S100A9, C9orf72, DRD5, QSOX2, MVB12B, YIPF4, RBM38, KCNH3, AICDA, EPHB2, ZBTB49, KANSL3, GLRX3, EPS15, GGA2, ASF1A, UPP1, SEPTIN4, FKBP5, PKIB, CCDC47, ELP2, TNFRSF10A, ZNF770, LDLRAD2, EAF1, HEYL, DECR2, ZSCAN21, RFWD3, FXYD6, PRPF19, AFG2A, TMEM52, KLHL23, CYP1B1, CDK4, IDH2, LGALS2, CATSPER4, BCHE, FERMT3, FOXC1, UGDH, DSE, H2AC16, RALBP1, COX15, SMAD9, LMBRD1, STX7, FUOM, GALNT3, CEMP1, RRP9, TVP23A, PDE4D, COMMD5, ITPRIP, MECOM, CLEC10A, PLS1, CILP, RASA1, ANKRD40, INSC, RPL6, ASH2L, CHID1, NXNL2, JMJD7-PLA2G4B, PPM1J, UBIAD1, ANXA6, ZNF670, UBR1, PDXP, CNDP2, IL12RB1, RASSF7, TIGD2, TATDN3, TMEM116, ALDH1B1, CYP26B1, MAP3K9, DHRS12, AKIP1, CNBD2, NR1H2, LPCAT1, CHI3L1, APOBEC3C, SOX12, NOP16, ITPR1, IFITM1, MCL1, LBX2, LRRN2, CD2AP, CSE1L, SACS, SYNPO, GRIK1, CHD6, TRADD, CYB5A, BBS12, TMEM64, CLDN25, ZNF614, NUDT14, TRAPPC3, CNN1, GASK1B, ZNF707, SLC13A5, HYAL3, SERPINE1, EXOC1, ADGRL2, AMIGO2, FHIP2A, ODC1, IBTK, PFN1, PDK1, SLITRK5, ZNF44, SRSF2, HOXB5, MED21, UCP1, PCDHGA4, HTRA2, KPNA3, AK8, SEC14L4, ZNF432, CPVL, SYNPO2L, SLCO1C1, NUDT22, SMIM15, FXR2, ADAMTS3, TNRC6A, TMED10, DBNL, HID1, CABIN1, CPSF6, HOXB4, TNFRSF25, SLC50A1, FKRP, EPHB4, NKG7, PRRC2C, CLPB, GNPAT, SHISA7, RNF39, NUP214, CDK5RAP1, SEC16B, ATAD3C, SULT6B1, GLUL, TSPAN14, ZNF563, ADAMTS13, KCNA3, PNPLA7, HMOX2, PXN, FZD2, SLC6A17, PPP6R3, OR5A2, JAK3, ASIC4, GLTP, RPS6KB1, TTC23L, SLC2A3, ITM2B, TRPT1, CCDC107, MYBPH, FBXL20, IQGAP1, SH3BP1, FBXL4, SLC35F2, DRC12, PDE10A, ZNF575, MTMR10, MLXIP, KNOP1, EDEM2, ONECUT3, ALPL, CRMP1, MCUR1, LAMB1, MTMR9, PLAUR, CTNNA1, MYL6B, MOB3C, ZBED4, IL21R, EPHX3, PALMD, CAND1, ATOSB, BOLA3, BPIFC, ZNF761, TMEM273, GAB1, RSPO3, CDKN1C, SYTL3, DEGS2, GTF2H4, ERCC6, BBLN, CD1E, MCOLN1, ROBO1, RTCA, ERICH5, GAPDHS, POR, SPRY4, USP16, CYP20A1, EPRS1, WDPCP, RAB5IF, TCF23, ZNF778, TMEM260, SPATA12, SH3GLB1, BIRC6, MAPK9, LRRC28, PFKFB4, NHERF1, SLC30A7, CABCOCO1, RCN1, HLA-DRB1, LY6G5C, DAPP1, ADAMTSL4, DAZAP2, COQ3, RASAL2, WNT10A, LRP2, TSEN2, SH3TC2, FGR, GAS2L3, UBA52, OTX1, AMPD2, ATAD3A, DNAI3, NEU3, SON, GPR137B, BHLHE23, KCTD12, DCUN1D5, SLC46A1, PIMREG, PEX11A, PNN, MRPL27, CKAP2L, TMEM250, RABAC1, CDKN2A, RNF31, C1orf50, TMTC4, TRIM14, SULT1C4, GPR161, CCDC60, ZNF572, DGKG, INSM2, SFXN1, SLC39A9, PCDHA9, HOXA1, VPS26B, PTPRJ, DUSP26, PPP1R13B, PTN, SF3B5, LMTK3, ZNF610, ARHGDIB, FAM131C, ZC3H12A, ENTPD2, VCAM1, APPBP2, CST7, AGRP, PARM1, CLCF1, DNPEP, SWSAP1, LCN1, HS3ST3A1, MALSU1, SENP1, TDRKH, SLC30A5, SELENOS, SEMA3G, MIB1, RCOR3, KPNA6, H2AZ1, RBFOX1, ENG, ZNF584, CRB2, ELMOD2, STIM1, CNIH1, TECPR2, CD9, SEPTIN1, PLEKHO1, TAF6, RAB38, LRRC8C, UBXN10, TMEM208, SUMF2, SLC24A3, CD300LD, MRPL14, CCNL2, UBP1, MAP3K6, IRF2BP1, SORT1, CCDC93, SCN1B, THEMIS2, UBE3C, SPOCK3, PRR29, CACNA1D, BCL2L2, PTCHD4, GJB6, SPMIP6, IL38, MGAT4C, C1orf105, ELP3, ZNF681, PVR, IKZF3, HBG2, ACTN2, TMEM132D, SH3BGRL2, CFAP68, ADO, OIP5, EXTL1, TRIP6, ZNF792, SPEG, COL4A3, ADRA2B, APH1B, ZNF496, MRPL41, MEP1A, HDHD5, MAGI1, C1orf174, HAT1, PLEKHH2, ADPRH, PSMB3, HSD17B4, HEATR3, SPATA24, ACTR3C, BAD, MARCKSL1, NOL4L, UMPS, PKDCC, RINL, MED29, LSM11, MGAT5B, SLC35G6, IFT46, CSNK1E, FNDC11, LONRF1, PRKAR2B, KIF19, TEKT1, ACP2, WDR88, SLC36A1, PDSS1, KANK3, CNTF, ZNF268, C1orf162, AGGF1, IRAK3, PTBP3, LMLN, MYOF, EFNA1, USP4, GALNTL6, SLC5A8, MT1A, SPICE1, C5orf47, UBE2O, TIMM17A, TCF3, DACT3, PROCA1, NAPG, E2F5, SPN, GET4, HDAC5, APOBEC3F, LRRN3, SETDB1, LTB4R2, PRSS33, LST1, NEK5, RALGDS, TLE1, ANAPC5, CCDC12, NFATC2, ZKSCAN4, RPL35, GIMAP7, CPSF1, TRIM6, SHC3, AIM2, SNX3, SCN2B, AKAP7, PTPRS, KLHDC7A, SLC25A3, ODAD1, PTGS1, ADAMTS18, NDUFAF3, ZNF440, COL8A1, AHCYL2, GGTLC2, PRDX6, PNPLA2, NAGK, SIAH3, TRIM33, DHX16, PIGF, CREB3L4, TMIE, GPR78, CLN3, TMEM97, SOX8, ITPR2, TM9SF3, HORMAD2, PRMT3, H2AC20, CERCAM, CBX1, SP1, PSMA5, DMPK, ZNF593, GALT, TBX3, SRMS, PKIG, PAX8, ATP6V1G1, ANGPTL2, MPZL2, THBS3, BDH1, COG1, FIS1, CCDC14, TBC1D28, NAA15, PYCR2, GXYLT2, EIF3M, KLK12, SHISAL1, KCNJ6, MTPAP, DDI2, ZNF555, B3GNT6, PRADC1, FAM180B, CENPQ, DBNDD1, MCEMP1, FICD, CSF2RB, ABCF2, HS1BP3, LIAS, HSP90AB1, PTPN11, ST6GALNAC5, DLC1, MYG1, STX18, SPINDOC, LMNTD1, RGL4, SDC3, CADPS, LAMC3, APOBEC3D, ZNF484, HRCT1, CBR3, ZKSCAN5, TASOR2, LUC7L3, AKR1C2, DNAI1, INKA2, MNAT1, ZNF639, UNC45A, KRT36, B3GNT9, RECK, ERMP1, HEXIM1, CD163, NTNG2, PTP4A2, ZNF706, AGK, PTGES2, RPUSD3, CD59, C9orf50, IFNA4, RAPGEF6, IGFBP1, CHMP4C, TMEM192, NEIL3, CDH18, SHANK3, UGCG, FCRLB, STAT5A, MRPS22, RUSC1, PI4K2B, CD200, ANO7, NXPH3, PDZD9, THOC1, PATZ1, PTPRC, SIRT5, TMEM87A, HDHD2, NDUFC1, IFNGR2, CH25H, SQLE, SEMA3F, AANAT, CDHR2, CPT1C, SPNS1, CCL22, ANP32B, RCAN3, ARHGAP27, AKR7L, GSX1, RPN1, BNIP2, NSUN6, STK24, TECR, NCAPG, VDR, STK16, BST2, CAMKK2, CANX, GIPC1, A2M, CD47, MYLK, MBOAT4, SFTPA1, MYADM, HOXD9, HTRA4, FGL2, CFB, BBS5, ATP8B3, RGS2, ZDHHC24, SERPING1, HFE, CEBPA, SPTLC1, OPLAH, ZFYVE19, PHC1, ZNFX1, NCMAP, FUCA2, HSPA1B, PTPRD, LDB1, ANGEL1, HRK, GMNN, AARSD1, MTIF2, CGGBP1, SDK2, UBTD2, CRISPLD1, N4BP1, GCHFR, LANCL1, COMMD8, RETREG1, SCCPDH, PRDM1, WDR89, THY1, PTPN3, IPO8, VGLL3, WDR73, HPSE2, NME7, MYO15B, CIAO2B, IER5L, KANK2, SLC25A42, IDH3A, WEE1, LRP11, JAK1, NBAS, EMP1, SERINC5, TFEC, S1PR5, RTKN2, EIF3A, MED8, CCDC112, FOXS1, LDHB, MPPED2, UBOX5, PLCL1, PSMC2, NHSL3, SF3A1, CSNK2A2, SSPN, GNG10, BSG, KCNIP1, UBALD1, SLC27A2, JAML, TM2D1, ARRB2, ADGRA3, SOX11, MIDEAS, MUC20, NFIL3, FGF20, RALGPS2, UEVLD, PRKAB1, ABHD15, CNP, UTP20, LOXL1, PKMYT1, CLDN12, NSUN5, PSMD12, VPREB1, CDCA4, CCDC110, BCO1, UBAC2, DBF4B, MICU1, RABGEF1, GATD3, COL28A1, HTR3E, S100Z, PMEL, PCBP4, MICAL3, ARPP19, RNASET2, GLT8D2, VPS26C, MAPKAPK3, TARS3, EPB41L4A, CYYR1, TMEM63C, TAFA1, MAPK13, PTP4A1, KSR1, CREBZF, CHCHD5, CSTA, IL6, KNTC1, AMDHD1, APPL1, RPSA, ADGRB1, TMEM94, SUDS3, EMB, SPOCD1, LBR, HOXD4, TTLL11, LUM, AATF, SLC68A1, CSF1, ACYP2, ZMYM6, NABP1, EPOR, SPIB, MIER3, RCBTB1, CXCL3, OTUD4, REEP3, MESP1, CYC1, SKA1, DRD3, TRIM65, RGS10, ALDOC, ZNF284, SERINC3, POLR1B, ARID4B, GDPD1, MMP14, DUSP10, MGP, TTYH1, ALKBH5, IMP4, ZNF837, TRAF5, TDRD1, INHBB, CCT6A, ZNF213, MPG, TRA2A, KIAA1217, HIF3A, VPS28, PIF1, TMEM33, TMEM205, KCNJ11, DHRS9, VMA22, PDE4B, PNPT1, LRRC42, TBCC, C17orf75, SMC4, ZFYVE26, FOXI2, ERI1, GPRC5A, WBP1, RNF215, ZMYND15, ABHD12, ACCS, GSC2, DEPDC4, FBXO27, HIP1, ATOH7, TRIM69, LMNA, IFI27L2, PIK3R4, DLG1, CD55, POGZ, TRAPPC13, MYO18A, ADAM28, TOMM40L, PMEPA1, G0S2, CNMD, PCID2, PRKAA1, DDX23, PHLDB3, C1QTNF6, FGF17, FAM124B, DOCK9, PLSCR3, ZNF574, ARF3, CD79A, SLC7A14, ZNF561, DRC1, FNDC3A, RMND5A, MTF2, CCDC136, UQCC3, TNRC6B, SMAP1, LMO1, DDIAS, PRPF6, SNX20, PPARGC1A, KLHL18, GIPC3, NCKAP1L, KRT32, ID3, EMC3, CCDC197, MT1M, COMMD7, SF3B6, RPRD1A, PACRGL, LSG1, KLHDC8B, HYAL1, SLC43A2, LMAN1L, ZNRF2, PRKAG2, PSEN2, FAM171B, JCAD, IAH1, ARHGAP10, BEST1, TENT4B, NRARP, AHSG, NID2, TMCC2, ELMO2, ARFGAP2, TXNDC15, MFGE8, ATP6V0B, ZNF625, BLOC1S1, TSLIG3A, GALM, PPP6C, BLTP3B, FRMD3, KIF11, ZNF296, ZBED5, GRID2

Column: 41386_2020_675_MOESM2_ESM.xlsx-Table_S11-Unnamed_1; 41386_2020_675_MOESM2_ESM.xlsx-Table_S11-Unnamed_2
Caption: APC Form
Genes (41): MPV17L2, TRPC6, ZNF248, PHACTR1, IER3, TCF15, NTN5, ARHGEF4, GCN1, HGSNAT, CD83, ZNF703, ADGRA2, PCYT1A, PIK3R2, BRMS1, DUSP26, ANGPT1, PIK3C3, ABCC12, MTURN, KLHL29, TMEM178A, CEP290, TFCP2L1, CSNK2A1, FAM111B, ZNF415, PRR5-ARHGAP8, CCDC27, PUM2, SLC27A1, DHRS7C, NIBAN3, HEY1, PFKP, XRCC2, N4BP2L1, FBP1, TLN2, PLPBP
